Paper: PMC12858963
Gene lists read by software from the paper's tables and supplementary files (Rummagene). Names were converted to human gene symbols, whatever the organism studied; row order is not kept.

Column: 41598_2025_Article_34357.nxml-Table_2-Gene
Genes (7): ZNF43, SETD1A, FBN2, MYO9B, PKD1, ZNF292, MUC5B

Column: 41598_2025_34357_MOESM1_ESM.docx-0-Hugo_Symbol
Genes (76): IFT140, SAMD11, OBSCN, NUMA1, TOGARAM2, KCNH6, C18orf54, DNAH2, LTBP4, DCDC1, PTPRQ, POTEH, TCHH, PAPPA, XK, CUX1, GPATCH8, CRYM, DAPK1, ASB10, PCDH15, ARHGEF10, MYCBP2, ARHGEF37, ATP4A, ADGRA2, COL4A4, TRIM56, PRB1, CATSPER4, IDE, TENM2, PCNT, SBF1, DLL4, MTCL1, CARD10, GOLGA6L4, GXYLT1, ZSWIM8, LOXHD1, DLEC1, IQCN, CLSTN2, IRF2BPL, ABCA7, ITGA11, MYOM3, CPSF1, SPDYE1, GOLGA6L10, PTPN5, GRIN2C, TTC22, LINGO3, MAN2C1, PRDM11, TFE3, ADGRG4, WIZ, ITPKC, MAGEC1, SCARA5, DYNC1H1, NBPF9, TLN2, PRDM16, IDH1, ATRX, PCM1, COL4A6, MYH14, PTPN21, ONECUT3, PCSK4, RYR1

Column: 41598_2025_34357_MOESM2_ESM.xlsx-Gene_of_difference_IDHmut_SvsN-Hugo_Symbol
Genes (34): SPON1, MUCL3, MAML3, FGD2, VSIG4, TMEM132D, LPA, TNRC6B, SP2, TAF4B, GNAS, BAIAP2L1, ZNF217, SYT9, OTUD7A, CARMIL1, HLA-DQB2, DSCAM, DENND6B, ZNF610, FOXL3, TDRD6, PHTF1, POTEH, SEMA4B, HEATR4, DYNC2H1, SLC25A25, SEMA3C, SPDYE1, ZBED3, ALDH2, CCDC158, MCM9

Column: 41598_2025_34357_MOESM3_ESM.xlsx-Gene_of_difference_IDHwt_SvsN-Hugo_Symbol
Genes (100): FOXK1, FOXI2, FAM13A, MYRIP, ZNF292, PKD1, WDHD1, SAMD9L, NDST2, DNAH8, ARVCF, SBF1, EFCAB12, FAM120B, SETD1A, TSHZ1, MYO9B, CCDC185, MYO1H, PRR12, KBTBD11, STK36, CHD7, TEDC2, CDH16, KLF16, SLC38A6, CLTCL1, EFCAB9, CORIN, MROH2A, EVC, BTRC, IMPG2, AKNA, PSD, SPAG8, CUBN, HLA-G, ERVW-1, MYOM3, ZNF43, IRAK2, TCERG1L, EYS, SPATA31A6, STAB2, INTS1, CELSR1, SCARF2, SIX5, GTPBP6, COL6A2, DST, MYLK2, OSBPL5, HSPA9, CHERP, INAVA, CUX2, ZNF217, CREBBP, TAS2R20, ZNF385C, GPC2, TRPV1, TCP11L2, FOXF2, ANOS1, RPS6KL1, FIBCD1, ZNF608, PTPRN, PCLO, AR, ABCA3, LILRA2, ATP10D, SSUH2, ZFAND4, SBNO2, SCAF11, SPMIP4, KBTBD2, SLC25A5, MUC5B, OBSCN, ABCA13, FLT4, ARFIP2, ABL1, PITPNM1, HLX, FKBP10, R3HDM1, MUC5AC, LRP5, BSN, ZXDB, BLTP3A
